Paper: PMC5449251
Gene lists read by software from the paper's tables and supplementary files (Rummagene). Names were converted to human gene symbols, whatever the organism studied; row order is not kept.

Column: ART-69-1294-s001.docx-1-Gene
Caption: Supplementary Table 1. Study participants by GWAS analysis.Supplementary Table 2. Selection of representative SNPs for regions suggestive in our study and significant in published GWAS*Supplementary Table 3. Associations with imputed HLA alleles.Supplementary Table 4. Allele frequencies of top 7 KLRG1 SNPs in Asian analsys (1e‐5 < p < 1e‐7) by subgroup.Supplementary Table 5: Representative SNPs for regions suggestive in our study and significant in published GWAS.Supplementary Table 6: Multivariate analysis of representative SNPs for regions suggestive in our study and significant in published GWAS.Supplementary Table 7: PC1 differences between positive and negative subphenotype groups, by site and combined.Supplementary Table 8. Association of top SNPs by outcome definition: ACR 2012 definition, ACR 2012 definition omitting subjects having 1 positive criteria, and ACR 2016 criteria.Supplementary Figure 1. PC1 and PC2 of worldwide PCA of SICCA cohort and external controls.Supplementary Figure 2. EPC1 and EPC2 of European PCA of SICCA cohort and external controls.Supplementary Figure 3. EPC1 and EPC2 of European PCA of SICCA cohort and external controls.Supplementary Figure 4. Genotyped and imputed SNP associations in A) Asian and B) European subgroups.Supplementary Figure 5. Euro‐Asian heterogeneity of representative SNPs by minor allele frequency (MAF) difference. Solid red line = “significant” heterogeneity (Q p < 0.1); dashed red line = “moderate” heterogeneity (Q p < 0.2; all points above have I2 > 30)  Click here for additional data file
Genes (17): TNIP1, BLK, NACC2, MIS18BP1, HLA-DQB1, HLA-DPB1, TNFAIP3, HLA-DQA1, STAT4, NFAT5, CXCR5, HLA-DRA, RELN, KLRG1, IL12A, PDE8B, HTR2A

Column: ART-69-1294-s001.docx-4-Unnamed_0
Genes (20): IRF5, KLRG1, NACC2, SHISA9, HLA-DQA1, TNFAIP3, TNIP1, CXCR5, PDE8B, IL12A, RELN, NFAT5, BLK, HLA-DPB1, HLA-DRA, STAT4, HTR2A, GRIP2, HLA-DQB1, MIS18BP1
